Paper: PMC2631011
Source: Rummagene, which extracts columns of genes from supplementary tables. Genes are given as human symbols even where the study used another organism, and not in the table's order.

Column: 1471-2407-8-339.nxml--Gene
Caption: of the 14 genes and overlaps with previously reported signatures is shown in Table **5**  Gene name, description, and function of the 14-gene prognostic signature and the overlap with previously reported signaturesBUB1CCNB1CENPADC13DIAPH3MELKMYBL2ORC6LPKMYT1PRR11RACGAP1RFC4TK1UBE2S
Genes (14): ORC6 CENPA PRR11 BUB1 MELK RFC4 CMC2 MYBL2 TK1 UBE2S RACGAP1 DIAPH3 CCNB1 PKMYT1
